Paper: PMC10789940
Gene lists read by software from the paper's tables and supplementary files (Rummagene). Names were converted to human gene symbols, whatever the organism studied; row order is not kept.

Column: mmc1.docx-0-Name
Genes (9): COL2A1 GAPDH GBP5 GSDMD IRF1 MMP13 MMP9 NLRP3 SOX9
